Gene lists read by software from the paper's tables and supplementary files (Rummagene). Names were converted to human gene symbols, whatever the organism studied; row order is not kept.

Genes (5): ZC3H18, RPS15, EIF4E3, CAAP1, MDN1
Column: fmolb-09-971811.nxml--Name
Caption: relative to the negative control were grouped according to putative functions, as shown in **Tables 1**  Most enriched proteins co-precipitated with the eYFP-tagged EIF4E3 in Trypanosoma brucei procyclic cellsEIF4E3EIF4G4RPS15ZC3H18CAAP1PFKMDN1

Genes (74): EIF4G3, ATP5PF, NKRF, HSPD1, EEF1A1, RPS6, TPPP, ARL2, RPS27, SESN1, CAVIN2, AK2, BDH1, CYB5R3, PRDX1, HSPE1, AHCY, IFT27, PDHA1, PSMB5, ATP5F1A, EEF2, PTGES3, MMP16, CALR, CTH, ADK, CHTF18, TPT1, PSMB2, EIF5A, APRT, RPL17, CCT4, PSMA3, PSMA2, PHB1, DLD, CCT3, HSP90AB1, PIN1, CYCS, CCT7, PDHB, PCK2, PSMA7, RPL13, TPR, PPIA, EEF1B2, ADSS2, MSMB, ILF3, CCT8, PRSS1, RPL9, CCT5, SUCLG2, OXCT1, RBKS, SCP2, GATM, PSMA5, ATP5F1C, GPLD1, MMP17, RPS17, ARF1, PTPN1, STIP1, HSP90AA1, PCNA, PABPC1, CCT2
Column: Table3.XLSX-Ratio_EIF4E4-EIF4E3-Unnamed_2
Caption: Click here for additional data file

Genes (30): EIF3I, RPS19, RPSA, RACK1, ARFGAP1, RPLP0, RPA1, RPS5, RPS11, RPS7, EIF3D, CBS, RPL27, RPS25, TXNL1, RPS3, RPS16, RPL13, RPA2, EIF3G, RPL34, CYP51A1, RPS14, HSPA1A, RPS23, RPL7, RPL28, RPS18, RPS27, BTF3
Column: Table8.XLSX-EIF4E3-IP_-E4-RNAi_vs_E4-RNAi-Unnamed_2
Caption: Click here for additional data file

Paper: PMC9585242
